Gene lists read by software from the paper's tables and supplementary files (Rummagene). Names were converted to human gene symbols, whatever the organism studied; row order is not kept.

Genes (17): OCM, NPSR1, SPDYE1, ABCA6, USP17L2, SSX4, CYP24A1, OR2AT4, LPAR6, TAF9B, SPDYE8, SSX2, RHEBL1, OCM2, TBX4, SH3GL3, ADGRG7
Column: pone.0084646.nxml--Unnamed_0
Caption: whereas CCNB1, BUB1 and CENPF are all down-regulated. Specific fold changes are summarized in **Table 6**  Summary of Gene Expression Fold ChangesANXA3MT1XMT2ACCNE2CCNB1BUB1CENPF

Paper: PMC3869932
